Paper: PMC9873981 (part 17 of 20)
Gene lists read by software from the paper's tables and supplementary files (Rummagene). Names were converted to human gene symbols, whatever the organism studied; row order is not kept.

Column: mmc3.xlsx-BrM65-Hugo_Symbol
Genes (1868): A2M, AARS1, ABCA10, ABCA5, ABCB6, ABCC3, ABCC9, ABCD3, ABCE1, ABHD4, ABLIM1, ABLIM3, ABTB3, ACAA1, ACACB, ACAD9, ACADVL, ACAN, ACD, ACOT6, ACOT9, ACOX1, ACOXL, ACSS3, ACTA1, ACTN3, ACVR2A, ACVRL1, ADAM18, ADAMTS19, ADAMTS2, ADAMTS5, ADAMTSL4, ADAMTSL5, ADCY2, ADCY6, ADCYAP1R1, ADD2, ADGRD1, ADGRF3, ADGRF4, ADGRG4, ADGRG6, ADH5, ADH6, ADPRH, ADRB1, AEBP1, AFF1, AFG1L, AFG2A, AGAP2, AGBL1, AGMAT, AHCTF1, AHNAK, AIMP2, AJUBA, AKAP13, AKAP4, AKAP8, AKAP9, AKT1, AKTIP, ALG12, ALG9, ALK, ALMS1, ALOX15, ALPI, ALPK1, ALPK2, AMHR2, AMIGO3, AMPD3, AMTN, AMZ2, ANAPC5, ANGPT1, ANGPT4, ANK1, ANK2, ANKAR, ANKRD1, ANKRD11, ANKRD17, ANKRD27, ANKRD29, ANKRD39, ANKRD53, ANO1, ANO2, ANO7, ANPEP, ANXA4, AOAH, AOX1, AP1AR, AP1M2, AP3B1, AP3B2, AP3M2, AP3S2, APBB1, APBB1IP, APC, APC2, APLP1, APOA2, APOB, APP, AQP12A, ARFGAP3, ARFRP1, ARHGAP10, ARHGAP20, ARHGAP26, ARHGAP5, ARHGEF1, ARHGEF19, ARHGEF2, ARHGEF28, ARHGEF3, ARHGEF6, ARID1B, ARID4A, ARL8B, ARMC3, ARNT, ARPC1A, ARVCF, ASAP2, ASB2, ASH1L, ASIC2, ASIC4, ASL, ASMTL, ASPSCR1, ASZ1, ATAD2B, ATAD5, ATG13, ATG4D, ATN1, ATP2A1, ATP2B3, ATP2C2, ATP4A, ATP4B, ATP5MJ, ATP6AP1, ATP6V1A, ATP8A1, ATP8A2, ATP9B, ATR, ATXN10, ATXN2L, ATXN7L1, ATXN7L2, AZIN1, B4GALT1, B4GALT4, BANK1, BANP, BBIP1, BBS4, BBS7, BCL9L, BCLAF3, BCORL1, BDP1, BEND4, BEND5, BHLHE22, BICRAL, BIRC6, BLM, BLNK, BLOC1S4, BLTP1, BLTP3B, BOD1L1, BPIFB2, BRF1, BROX, BRPF3, BRWD1, BRWD3, BTF3L4, BTN2A1, BZW2, C12orf56, C14orf93, C19orf84, C1orf105, C1orf216, C1orf226, C20orf96, C2orf42, C3, C4orf54, C5, CA12, CABP1, CACNA1B, CACNA1E, CACNA1F, CACNA1S, CACNA2D1, CACNA2D3, CACNB2, CACYBP, CADPS2, CALD1, CAMK1G, CAMK4, CAMSAP2, CAMSAP3, CAPN10, CAPN14, CAPN2, CARMIL2, CASC3, CASP8, CASQ1, CASQ2, CATSPERG, CBR4, CBX3, CBX4, CCAR1, CCDC102A, CCDC144A, CCDC170, CCDC186, CCDC190, CCDC192, CCDC51, CCDC57, CCDC59, CCDC6, CCDC69, CCDC7, CCDC73, CCDC85A, CCDC88C, CCDC93, CCKBR, CCL28, CCND1, CCNQ, CCP110, CCT5, CD163, CD22, CD247, CD276, CD300LD, CD34, CD40, CD63, CDC25C, CDC40, CDC42, CDC42BPA, CDC45, CDH10, CDH13, CDH22, CDH23, CDH6, CDH9, CDHR4, CDIN1, CDK15, CDK5RAP1, CDK5RAP2, CDKAL1, CDKL1, CDKL3, CEACAM5, CELF2, CELSR1, CENPF, CENPI, CENPT, CEP104, CEP126, CEP128, CEP295NL, CEP57, CEP85, CFAP44, CFAP54, CFAP61, CFAP70, CFHR4, CGB7, CHADL, CHAT, CHD1L, CHD2, CHD8, CHD9, CHDH, CHEK2, CHIA, CHTF18, CIAO3, CIMAP3, CIP2A, CISD3, CIT, CKAP4, CKB, CKM, CLASP2, CLCA1, CLCC1, CLCN1, CLDN6, CLIP1, CLN3, CLOCK, CLPTM1, CLPX, CLTCL1, CLU, CNN3, CNOT1, CNOT3, CNR1, CNTRL, CNTROB, COG8, COL11A2, COL12A1, COL13A1, COL17A1, COL18A1, COL19A1, COL27A1, COL28A1, COL3A1, COL4A4, COL4A6, COL5A2, COL6A5, COL6A6, COL7A1, COLEC10, COPA, COPG1, COPG2, COPS9, COQ5, CORIN, CORO2A, CPA3, CPA4, CPA6, CPEB3, CPLANE1, CPNE5, CPNE6, CPT2, CPXM2, CR1, CR2, CRB1, CRCP, CREB5, CREG1, CRELD1, CRIP2, CRISPLD2, CRK, CRLS1, CRNKL1, CRTC3, CRYBB3, CSMD1, CSMD3, CSNK2A1, CST1, CST2, CSTF2, CTDNEP1, CTDSPL2, CTPS1, CTSG, CTSW, CTXN3, CUBN, CUEDC1, CWC25, CX3CL1, CXCL8, CYB5R1, CYBB, CYFIP2, CYLC2, CYP11A1, CYP19A1, CYP1A2, CYP20A1, CYP2A7, CYP2C8, CYP3A43, CYTIP, DAB2IP, DCAF1, DCAF10, DCAF11, DCBLD2, DCHS2, DCLK3, DCTN2, DDHD1, DDX11, DDX17, DDX19A, DDX3X, DDX4, DDX5, DDX54, DENND1C, DENND2B, DENND3, DENND4B, DENND5B, DGKD, DGKZ, DHCR7, DHODH, DHRS7C, DHX29, DHX38, DHX57, DHX8, DIAPH2, DIDO1, DIS3, DISC1, DIXDC1, DKK2, DLD, DLEC1, DLG2, DLL1, DLL3, DLST, DMD, DMKN, DMPK, DMWD, DMXL1, DNA2, DNAAF2, DNAH1, DNAH10, DNAH11, DNAH5, DNAH6, DNAH8, DNAH9, DNAI1, DNAI3, DNAJC12, DNAJC13, DNAJC14, DNAJC24, DNASE2B, DNMBP, DOCK2, DOCK3, DOCK4, DOCK6, DOCK8, DOP1B, DPF3, DPM2, DPYS, DRD2, DSE, DSP, DST, DSTYK, DTNB, DUSP16, DUSP28, DUSP8, DYNC2I2, DYRK3, E2F1, E2F2, E2F7, EAPP, EBLN2, ECHDC1, ECT2L, EDAR, EDC3, EDIL3, EEA1, EEF1A2, EFCAB13, EFCAB8, EFS, EFTUD2, EGF, EGFLAM, EGFR, EGLN2, EIF2D, EIF3G, EIF4A1, EIF4A2, EIF4E1B, EIF4EBP3, EIF4G2, EIF4G3, ELAPOR1, ELAVL2, ELF1, ELF2, ELF5, ELL3, ELMO2, ELOVL4, ELOVL7, EMC10, EMC8, EML5, ENO2, ENPEP, ENPP4, ENPP5, EPG5, EPHA8, EPHB4, EPRS1, EPS15L1, EPS8L2, ERAP1, ERCC4, ERCC8, ERF, ERG, ERGIC1, ERLEC1, ERN1, ERVFRD-1, ETF1, ETV3L, ETV4, EVC2, EVPL, EVX1, EXOC6B, EXT2, F13B, FAF1, FAHD2B, FAIM2, FAM111A, FAM120C, FAM131A, FAM131C, FAM13A, FAM169A, FAM171A1, FAM186A, FAM187B, FAM53B, FAN1, FANCC, FARP2, FARS2, FARSA, FASN, FAT1, FAT2, FAT3, FAT4, FBH1, FBLN5, FBXL12, FBXL2, FBXL20, FBXO2, FBXO41, FBXO7, FBXW11, FCGRT, FCMR, FCRLB, FERMT3, FES, FGA, FGD5, FGD6, FGFR2, FGFRL1, FGGY, FHOD1, FKBP5, FKBP7, FKBP9, FLNA, FMO4, FMR1, FNDC11, FNDC3A, FNIP1, FOXM1, FOXO3, FOXR1, FREM3, FRMD7, FRYL, FSD2, FSIP2, FSTL4, FXR1, GAA, GABRA2, GABRA5, GABRB1, GAGE1, GALNT8, GANC, GARRE1, GAS2, GATAD2A, GATM, GBA2, GBP1, GCHFR, GCKR, GCN1, GDI2, GFPT2, GK, GLP1R, GLP2R, GLRA2, GLT8D2, GLUD1, GMPPB, GNLY, GOLGA2, GOLGA8J, GOLGB1, GORASP2, GP6, GPM6B, GPN2, GPR150, GPR34, GPR62, GPRC5C, GPS2, GRAMD1C, GRID2, GRID2IP, GRIN2A, GRK4, GRM5, GTF2I, GTF2IRD1, GYPB, H2AC12, H2AC7, H2AZ2, H2BC1, H2BC11, H2BC18, H2BC5, H2BC9, H3C11, HAAO, HABP4, HACE1, HACL2, HADHA, HAPLN3, HBP1, HCFC1, HCK, HDAC10, HDAC9, HDDC3, HEATR5A, HEATR6, HECTD3, HECTD4, HELZ, HEPACAM, HEPHL1, HERC1, HGF, HIPK3, HIVEP3, HKDC1, HLA-F, HMBS, HMCN1, HMG20B, HMGA2, HNF1B, HNRNPA1, HNRNPH3, HNRNPM, HNRNPUL1, HNRNPUL2, HOATZ, HOMER3, HOMEZ, HORMAD1, HOXA10, HOXC10, HOXD12, HPF1, HPSE2, HRG, HRH2, HRH3, HSP90B1, HSPA6, HSPBP1, HSPD1, HSPG2, HTR1A, HTR3C, HTR4, HTRA2, HYDIN, IBTK, ICA1, IDUA, IFI16, IFIT2, IFITM5, IFNL3, IFT140, IFT172, IFT56, IFT57, IFT74, IGF1R, IGF2R, IGFALS, IGFN1, IKBKE, IKZF2, IL11, IL16, IL17A, IL18R1, IL20RA, IL32, IMMP1L, IMMP2L, IMMT, IMPG1, INAVA, INHBC, INKA1, INPP5D, INSRR, INTS14, INTS6L, INTS8, IPCEF1, IPO4, IPO7, IQCF1, IQCF3, IQCH, IREB2, IRS1, ISCA1, ITGA10, ITGA7, ITGA9, ITGB6, ITIH3, ITLN2, ITPA, ITPKB, ITPR1, ITPRIPL2, IWS1, IZUMO2, JAK1, JARID2, JPH3, JSRP1, KANK1, KAT2B, KCNAB1, KCNC2, KCND1, KCNG3, KCNH6, KCNJ13, KCNK17, KCNN3, KCNQ4, KCNS3, KCP, KDM2B, KDM5B, KDM6B, KDM7A, KHSRP, KIAA0040, KIAA0319L, KIAA0513, KIAA0825, KIAA1328, KIAA1671, KIAA2012, KICS2, KIDINS220, KIF11, KIF14, KIF1B, KIF26B, KIF3A, KIF4A, KIF6, KIF7, KIFC1, KIFC3, KIR2DL1, KIR2DL3, KIR2DS4, KIR3DL3, KISS1R, KIT, KLB, KLC1, KLC2, KLF12, KLHDC4, KLHDC7A, KLHDC9, KLHL17, KLHL18, KLHL26, KLHL4, KLRF2, KLRG2, KMT2B, KMT2C, KMT5B, KNDC1, KNTC1, KPNA4, KRABD5, KRI1, KRT80, KRT81, KRTAP16-1, KRTAP4-4, KYNU, L1CAM, LAD1, LAMA1, LAMA5, LAMB2, LAMB4, LATS2, LCMT1, LDLR, LGALS3, LGALS4, LGALSL, LGI2, LGI4, LHX3, LHX6, LIFR, LILRB4, LIM2, LIMCH1, LIMK2, LIN9, LIPE, LIX1, LLPH, LMAN1L, LONRF2, LPP, LRCOL1, LRFN5, LRIF1, LRP1, LRP1B, LRP3, LRP4, LRRC23, LRRC53, LRRC71, LRRTM1, LRSAM1, LRWD1, LSG1, LSM14A, LSM2, LSR, LTBP1, M6PR, MAB21L3, MACF1, MACROH2A2, MAD1L1, MAGEA3, MAGEA6, MAGEC2, MAGEL2, MAML1, MAN2A1, MAN2B1, MAOA, MAP2K1, MAP3K12, MAP3K4, MAP3K5, MAP3K6, MAP9, MAPKAP1, MARVELD1, MAST3, MAST4, MAT1A, MATCAP2, MAX, MBD6, MCC, MCF2, MCRS1, MDC1, MDGA1, MDN1, MED12L, MED14, MED16, MED23, MEGF6, MEI1, MEIS3, MESP1, METTL25B, MEX3B, MFAP1, MFAP3L, MFSD2A, MGAM2, MGRN1, MIA2, MICA, MICAL2, MICALL1, MICALL2, MINAR1, MINDY4, MLH1, MLLT10, MLPH, MLXIP, MMD, MMD2, MMP1, MMP15, MOK, MON2, MORN5, MPDZ, MPL, MPO, MPP1, MPP2, MPP4, MRC1, MRGPRX3, MROH2A, MRPL15, MRPL17, MRPL53, MRTFB, MS4A14, MS4A6A, MSH2, MSH3, MSH4, MSH5, MSRB2, MT-CO1, MT-ND3, MT-ND4L, MT3, MTA1, MTA3, MTBP, MTHFD1, MTHFR, MTMR2, MTMR4, MTMR8, MTR, MTRF1L, MTRR, MUC15, MUC16, MUC17, MUC2, MUC4, MXRA5, MYBPC2, MYCBPAP, MYH10, MYH2, MYH7, MYH8, MYO10, MYO18A, MYO18B, MYO5B, MYO5C, MYO7A, MYO7B, MYO9A, MYO9B, MYOM3, MYRIP, MYT1L, MZF1, NAALADL1, NADK, NAF1, NAMPT, NAV2, NBEA, NBPF10, NCOR2, NDRG1, NDST3, NDUFA11, NDUFA12, NDUFAF2, NDUFS1, NDUFV1, NEB, NEDD4L, NELL2, NEU1, NEURL3, NFASC, NFAT5, NFATC1, NFE2L1, NFKB1, NFKBIL1, NFKBIZ, NFX1, NHS, NIBAN3, NID1, NIN, NIPAL2, NIT1, NLN, NLRC3, NLRP11, NLRP14, NLRP4, NOA1, NOC3L, NODAL, NOS1, NOTCH1, NOXO1, NPIPB2, NPRL3, NR1H2, NR2E3, NREP, NRP1, NRP2, NRXN1, NRXN2, NSUN3, NT5C2, NT5DC4, NT5E, NTAN1, NTAQ1, NTMT2, NTNG1, NUDT5, NUDT9, NUP107, NUP155, NUP205, NUP93, NUP98, NUTM2D, NXN, NXPE1, OARD1, OAZ2, OBSCN, ODAD4, OGG1, OPN5, OR1C1, OR2AG1, OR2T10, OR2T8, OR4C45, OR51B2, OR51E2, OR56A5, OR5A1, OR5D14, OR5M10, OR5M8, OR8B4, OR8K1, OR8K3, OSBP2, OSBPL2, OSBPL6, OSBPL7, OTOF, OTOG, OVCH2, P2RX2, P2RY6, PABIR3, PABPC4, PACSIN1, PAH, PAK1, PAK3, PALLD, PALM2AKAP2, PALMD, PANK3, PANK4, PAPLN, PAQR5, PARP6, PARVB, PASK, PATJ, PATL1, PAX6, PCCA, PCDH18, PCDHA12, PCDHA7, PCDHB11, PCDHB2, PCDHB4, PCDHGA8, PCDHGB2, PCDHGB3, PCDHGC4, PCGF6, PCK1, PCLO, PCNX1, PCSK1, PCSK4, PCSK6, PCYOX1, PDCD2L, PDE7A, PDGFRA, PDPR, PDSS1, PDZD2, PDZRN3, PEAK1, PEG3, PEX16, PFKFB2, PGAM2, PGD, PGLYRP3, PGM2, PGM3, PHAX, PHC3, PHEX, PHF20, PHIP, PHTF2, PI4KA, PIEZO2, PIGS, PIK3C3, PIKFYVE, PIP4K2C, PITPNM3, PITRM1, PIWIL1, PKD2L1, PKHD1L1, PLAUR, PLCB3, PLCB4, PLCH2, PLCXD2, PLEKHA1, PLEKHA4, PLP1, PLPP1, PLPPR2, PLXDC2, PLXNB1, PLXNB3, PLXND1, PMM2, PNMA6F, PNPLA7, POGZ, POLDIP3, POLQ, POLR1A, POLR1B, POLR2C, POLR3B, POTEI, PP2D1, PPAN, PPFIA4, PPIP5K2, PPM1F, PPM1N, PPP1R12B, PPP1R18, PPP1R1A, PPP1R3G, PPP2R5C, PPP2R5D, PPP3CB, PPP4R4, PPP5C, PPP6C, PPP6R2, PPRC1, PRAME, PRAMEF17, PRAMEF2, PRAMEF4, PRC1, PRDM7, PRDX2, PREX2, PRG3, PRKACB, PRKAG1, PRKCQ, PRKD3, PRKG2, PROB1, PRORP, PROS1, PROSER1, PRPH, PRPSAP2, PRRT3, PRSS12, PRSS33, PRSS36, PRTFDC1, PRX, PSAP, PSD3, PSG2, PSG4, PSG5, PSMA6, PSMB10, PSMD1, PSMD5, PSMD7, PSME4, PSMG1, PTCD3, PTGDR2, PTGES3L-AARSD1, PTGFRN, PTH1R, PTH2R, PTPN20, PTPN5, PTPRB, PTPRH, PTPRN, PTPRS, PUS3, PUS7, PXN, PYGL, PZP, RAB6A, RAB8A, RABGEF1, RAD17, RAF1, RALGPS2, RANBP10, RANBP2, RAP1GAP2, RAPGEFL1, RARS1, RASAL3, RASL11B, RBM15, RBM24, RBP3, RBP7, RBPJ, RCBTB1, RCHY1, RCOR3, RDH11, RECQL4, REEP2, RELCH, RELN, RELT, REPS1, REST, REV3L, RFX6, RFXANK, RFXAP, RGL1, RGMA, RHBDL2, RHCE, RHCG, RIC1, RIF1, RIMS2, RINT1, RITA1, RNF11, RNF112, RNF139, RNF149, RNF17, RNF19A, RNF19B, RNF213, RNF32, RNF38, RNF8, RNPC3, ROS1, RP1L1, RPA1, RPE, RPEL1, RPGRIP1, RPL10, RPLP1, RPS17, RPS6KC1, RPSA, RRAD, RRM2B, RRP1, RRP8, RRS1, RSPH3, RSPH9, RTCB, RTN4RL2, RTTN, RUVBL2, RYK, RYR1, RYR2, RYR3, S1PR4, SACK1G, SALL2, SAMD4A, SAMD4B, SBF1, SBNO2, SCAF1, SCAMP1, SCAND3, SCFD1, SCML2, SCNN1B, SCUBE2, SDF4, SDK1, SDK2, SDR39U1, SEC24C, SEC62, SEH1L, SELENOI, SEMA3C, SEMA4C, SEMA6C, SENP1, SEPTIN7, SERGEF, SERINC5, SERPINA10, SERPINA11, SERPINB9, SETD2, SETD5, SETD6, SEZ6, SF3A3, SFI1, SFSWAP, SFTPB, SGCE, SGCZ, SGSM1, SH3BGRL2, SH3D19, SH3RF1, SH3RF2, SH3RF3, SH3TC1, SHISAL2B, SHMT1, SHOC1, SHOC2, SHROOM4, SI, SIGLEC1, SIGLEC16, SIM1, SIPA1L2, SIRT5, SKIC8, SLAIN1, SLC12A6, SLC12A9, SLC13A4, SLC16A11, SLC17A9, SLC18B1, SLC1A4, SLC1A6, SLC23A2, SLC24A3, SLC25A14, SLC25A21, SLC25A27, SLC25A5, SLC26A2, SLC26A6, SLC27A2, SLC28A1, SLC29A2, SLC2A14, SLC2A2, SLC30A10, SLC30A9, SLC34A2, SLC35E1, SLC37A3, SLC41A1, SLC43A1, SLC4A4, SLC4A5, SLC5A11, SLC5A7, SLC5A9, SLC6A19, SLC6A9, SLC8A2, SLC9A1, SLC9A2, SLCO2B1, SLCO4C1, SLFN5, SLIT1, SLIT2, SLK, SMAD4, SMARCA5, SMC2, SMCO2, SMG5, SMIM19, SMU1, SNW1, SNX12, SNX27, SNX30, SOD1, SON, SORBS2, SORCS2, SORCS3, SOX10, SOX4, SOX6, SP4, SP7, SP9, SPAG5, SPAG9, SPATS2, SPDYE3, SPINK5, SPO11, SPOUT1, SPRED2, SRCAP, SRMS, SRRM2, SRSF1, SRSF6, SSBP3, SSC5D, SSH3, SSR4, ST3GAL2, ST3GAL4, ST7, ST7L, ST8SIA2, STAC, STAG2, STAM2, STARD9, STAT1, STAU1, STIL, STK10, STK3, STPG2, STPG3, STRA6, STRBP, STRC, STRN, STT3B, STX18, STX1A, STX3, STXBP5L, SULT2A1, SUPT16H, SUPT20HL2, SUSD4, SVEP1, SVIL, SWAP70, SYCE2, SYCP2, SYMPK, SYNE1, SYNJ2, SYNRG, SYT16, SYTL4, SYVN1, TAB1, TACR2, TAF11, TAF6L, TAOK1, TAOK2, TASL, TASOR2, TBC1D17, TBC1D19, TBC1D21, TBC1D30, TBC1D31, TBC1D8B, TBC1D9, TBC1D9B, TBL3, TBX20, TBX21, TBXA2R, TC2N, TCEA2, TCERG1, TCTN1, TCTN3, TDRD1, TDRD5, TDRD7, TEKT4, TENM2, TENM3, TENM4, TENT4A, TFAM, TGFB1I1, TGFB3, TGM4, TGOLN2, THG1L, THOC5, THSD7A, TIMM23, TINF2, TLE1, TLR3, TLR4, TM2D2, TM9SF4, TMC1, TMC4, TMCO6, TMED10, TMED8, TMEM109, TMEM131L, TMEM138, TMEM144, TMEM145, TMEM14A, TMEM150B, TMEM171, TMEM204, TMEM207, TMEM229A, TMEM234, TMEM236, TMEM254, TMEM63C, TMEM65, TMEM70, TMEM86A, TMEM89, TMEM94, TMPRSS7, TMX3, TNFRSF10C, TNFRSF11A, TNIK, TNS1, TOB1, TOB2, TOGARAM2, TOMM20, TONSL, TOP2A, TOR1AIP2, TOR2A, TOX2, TP53, TP73, TPBG, TPD52L1, TPH1, TPR, TRADD, TRAF3, TRIM11, TRIM15, TRIM16, TRIM35, TRIM51, TRIM59, TRIM6, TRIM77, TRIOBP, TRIP11, TRPM2, TRPM7, TSBP1, TSC1, TSC22D3, TSEN34, TSHR, TSPAN18, TSPAN8, TSPAN9, TSPOAP1, TSSK6, TTBK1, TTC14, TTC22, TTC23, TTC23L, TTC24, TTC3, TTC6, TTLL10, TTLL6, TTLL9, TTN, TUBA3D, TUBB, TUSC2, TVP23C, TWSG1, TXLNB, TYK2, UBAP2L, UBE2E2, UBR1, UBR5, UBXN2B, UCP2, UGGT1, UGT8, ULBP3, ULK4, UNC119, UNC79, UNK, UPP1, URB1, UROC1, UROS, USO1, USP15, USP21, USP24, USP25, USP33, USP35, USP40, USP47, USP6, USPL1, UTRN, UVRAG, VAMP1, VCAM1, VIL1, VIRMA, VPS13A, VPS13B, VPS13C, VPS33B, VPS35, VSTM1, VWA2, VWA8, VWC2, VWCE, VWDE, WASHC5, WDFY4, WDHD1, WDR47, WDR59, WNK2, WNT10B, WNT6, WSCD2, WWC3, WWP2, XDH, XIRP2, XPC, XPO6, XPR1, XRN2, YBEY, YIPF1, YIPF4, YJU2B, ZAN, ZBTB22, ZBTB40, ZBTB42, ZBTB46, ZC3H11B, ZC3H7B, ZCCHC17, ZCWPW1, ZDHHC8, ZEB1, ZFP36, ZFP69, ZFR2, ZFYVE1, ZFYVE16, ZFYVE26, ZG16B, ZGPAT, ZKSCAN2, ZMAT2, ZMYM3, ZNF107, ZNF142, ZNF169, ZNF18, ZNF181, ZNF195, ZNF200, ZNF219, ZNF235, ZNF236, ZNF253, ZNF267, ZNF276, ZNF280A, ZNF296, ZNF3, ZNF316, ZNF331, ZNF347, ZNF438, ZNF44, ZNF445, ZNF451, ZNF469, ZNF501, ZNF506, ZNF518A, ZNF544, ZNF549, ZNF554, ZNF558, ZNF568, ZNF571, ZNF575, ZNF585A, ZNF607, ZNF609, ZNF625, ZNF638, ZNF660, ZNF672, ZNF674, ZNF675, ZNF688, ZNF700, ZNF704, ZNF705A, ZNF716, ZNF721, ZNF732, ZNF75D, ZNF771, ZNF780B, ZNF786, ZNF814, ZNF831, ZNF853, ZNF888, ZNFX1, ZNG1A, ZRSR2, ZSWIM9, ZYG11B

Column: mmc3.xlsx-BrM68-Hugo_Symbol
Genes (242): ABCA6, ABCA8, ABCB11, ACVR1, ADAMTS12, ADAMTS6, AFF1, AFF4, AKR1B10, ALDH9A1, ALG3, ALS2CL, APC, ASB6, AXIN2, B3GNT7, B4GALNT2, BAHCC1, BTAF1, C19orf18, CACNA1H, CACNA2D4, CACNB1, CAMK1D, CAPZA1, CARM1, CBX8, CCDC171, CCDC68, CCDC88B, CD300LB, CDH8, CDKL4, CFAP418, CFAP65, CFHR4, CGNL1, CHI3L1, CIZ1, CLASP2, CLEC17A, CNGB1, CNOT2, CNOT4, COL9A1, COPB1, COQ8A, CPT1A, CRTC1, CXCL17, CYLC1, DAAM2, DGKB, DIP2C, DNAAF2, DNAH17, DNAJC1, DNAJC13, DPF2, DPPA2, DRC8, DST, E2F5, EEA1, EEIG1, ELP3, ENTR1, EXO1, FAM120A, FAM13B, FAM222B, FAM32A, FANCI, FAXDC2, FBXL13, FER1L5, FH, FILIP1, FLNA, FNDC3B, FOXRED1, FRY, GABRB1, GABRR1, GAS2L2, GCFC2, GDPD5, GMPR, GOLGA6L10, GORASP1, GPNMB, GRAMD4, GRB7, GSDMD, GSTA3, H2AC21, H2BC5, HAO1, HBG1, HCN4, HECW1, HEPHL1, IDE, IL4R, ILDR2, IRX6, ISOC1, ISY1, ITGA5, ITIH6, KCNQ5, KEL, KIAA2012, KIF17, KLK11, KMT2C, KRTAP21-2, LAD1, LRRC3C, LRRFIP1, LRRK2, LUC7L2, MALRD1, MATR3, MED12L, MED14, MEGF10, MEGF8, MMP28, MRAS, MROH1, MRPL15, MS4A4E, MTIF2, MTO1, MTX2, MYLK3, MYO15A, MYO7A, MYO9B, MYOCD, NAA15, NAPEPLD, NAV3, NBPF20, NDUFS1, NELFA, NES, NHLRC1, NIPSNAP3B, NLRP4, NLRP7, NLRP9, NRG3, NRL, OR2V1, OTOF, P4HA3, PAM, PCDH11X, PCDHB2, PCNT, PEF1, PIEZO2, PIK3CB, PIKFYVE, PIP5K1C, PLA2G4C, PLK2, PMVK, POLR2C, PPHLN1, PROS1, PRRT3, PSMD12, PTCHD4, PTPN9, PTPRD, RAB2B, RAET1G, RAI1, RFX7, SARDH, SCN5A, SDHA, SDHB, SELENBP1, SET, SIX2, SKA2, SLC22A1, SLC25A16, SLC35F1, SMAD6, SNX33, SOX21, SPACA3, SPTAN1, SPTBN4, SRRM1, ST6GALNAC5, STIL, SUGT1, SUSD5, SWI5, SYCE1, TAF9, TDRD3, TET3, TFIP11, TGFBR2, TGFBR3, TKTL2, TMEM63C, TOB2, TP53, TPR, TRHDE, TRPM5, TRPV4, TUBA3D, TXK, U2SURP, UGT2B4, UNC45A, UNC5CL, UTS2B, VCX, VPS35L, WDFY3, XIRP2, ZC3H12B, ZC3H12D, ZNF138, ZNF440, ZNF449, ZNF454, ZNF479, ZNF487, ZNF638, ZNF837, ZNF888

Column: mmc3.xlsx-BrM73-Hugo_Symbol
Genes (10): AAMDC, ARL5C, ASIC2, GDPD5, HRNR, MT-CO2, MT-CO3, MT-ND5, TMIGD1, WNT11

Column: mmc3.xlsx-BrM74-Hugo_Symbol
Genes (507): ABCA4, ABCG8, ACE, ACIN1, ACOXL, ACP7, ACTG2, ADAM22, ADAMTS12, ADGB, ADGRG7, AFF1, AGRN, ALKBH2, ALPK1, AMBP, AMPD2, AMPH, ANKRD11, ANKRD12, ANKRD24, ANXA2, AP3D1, AP5M1, APLF, APOBEC3C, APTX, ARF5, ARHGAP29, ARHGAP35, ARHGAP5, ARID1B, ARL13B, ARL6, ARSF, ASB11, ASB9, ASH1L, ASPH, ASTN2, ATP6V0A4, AXIN2, BAG2, BANK1, BCAR3, BIRC2, BLM, BLTP2, BMP5, BRWD3, C1R, C20orf96, C8orf74, CACNA1E, CACNA1F, CACNA1H, CACNA2D1, CAND2, CARD11, CASP6, CASQ1, CATSPERG, CCDC146, CCDC185, CCDC38, CCNL1, CD40, CD46, CDKN2A, CELA3A, CENPI, CEP192, CEP250, CES2, CFAP54, CFAP96, CFHR5, CHD6, CHERP, CHMP1A, CHST7, CIC, CLEC16A, CLUL1, CMPK1, CMTR1, CNNM1, COL14A1, COL22A1, COL25A1, COL4A1, COL6A2, COL6A6, COL9A3, COMMD1, CPS1, CPT1C, CPXCR1, CPZ, CRYBB2, CSF2RB, CSMD3, CSNK2A1, CTNNA2, CTXN3, CYBB, CYP2D6, DAAM2, DACT1, DCDC1, DDX19A, DDX55, DEFB131A, DENND1B, DESI2, DHX35, DIP2C, DIPK1B, DLG1, DLGAP1, DMTN, DNAAF6, DNAH17, DNAH2, DNAH8, DNAI4, DNAJC6, DOCK1, DOK2, DPEP3, DQX1, DRC11, ECM2, EEF2K, EFNA4, ELOA2, EMID1, ENTPD8, EPB41L1, ERICH4, ESCO1, EVC2, EVPL, FAM131B, FAM186A, FAM241B, FARP1, FBXL18, FBXO15, FCGR2C, FMO2, FOXH1, FRG2B, FRG2C, FRMD4A, FRMD4B, G6PD, GALNT10, GALNT17, GAR1, GCLM, GDF6, GEMIN2, GET4, GID8, GK, GLI2, GLIS1, GMPR, GNPTG, GOLGA6A, GOLPH3, GPHRA, GRIA3, GSTK1, GSX1, H2AC13, HAUS6, HEG1, HEY2, HFM1, HGD, HIPK2, HMGXB4, HNF4G, HOOK2, HOXA2, HS3ST4, HSF2, HSPA14, IGSF10, IL17RE, IL1RAPL1, IL31RA, IL36B, ILK, INTS2, INTS8, IPCEF1, IPO5, IPO8, IRAK3, IRAK4, IRF2BP2, IRX1, ITGAX, ITGB4, ITPRID1, JADE3, JAML, KCND3, KCNJ8, KCNK4, KCNQ2, KDM1B, KIAA0753, KIAA1549L, KIF14, KIF18B, KIF1A, KIR2DS4, KLHL5, KNG1, KNTC1, KPNB1, KRABD3, KRI1, KRT86, LARP4B, LCP2, LINGO1, LPAR4, LRBA, LRFN5, LRRC58, LRRC73, LYN, MACF1, MAFK, MAGEL2, MAGI3, MANBA, MAP3K14, MAPK15, MAPK8IP3, MARK2, MARK3, MBNL3, MC3R, MCC, MDGA2, MECOM, MED24, MEFV, MEGF6, MGAT4A, MGLL, MINDY4B, MISP, MMP3, MORC1, MROH6, MROH8, MRS2, MS4A4A, MTM1, MTSS2, MTX1, MUC16, MUC2, MUC5B, MX1, MYH11, MYH7, MYO19, MYO9B, NAA35, NAPSA, NAV2, NBEAL2, NCKAP5, NDUFS2, NEB, NEFM, NEK1, NEO1, NEURL3, NEUROG3, NEXMIF, NGEF, NHSL2, NKPD1, NKX2-4, NLGN1, NLN, NLRP2, NNT, NOL4L, NOMO1, NOS1, NPHP3, NR1H2, NRBP1, NRCAM, NSF, NT5DC3, NUDT7, OGDH, OPTN, OR4A5, OR4X1, OR52N5, OR56A4, OR5F1, OR6C1, OSBPL1A, OSBPL3, OSBPL6, OXR1, PCDH12, PCDHA2, PCOLCE, PDS5A, PGA5, PHACTR4, PHEX, PHF3, PHIP, PHYHIP, PIK3CG, PIPOX, PKHD1L1, PLEK2, PLEKHF2, PLEKHG7, PLXDC1, PNPLA8, POC5, POGLUT3, POLD2, POU3F1, PPP2R5B, PPP5C, PRKCG, PRKD1, PRKDC, PROS1, PRPF31, PRPF40B, PRR14L, PRRT1, PRSS2, PRSS37, PRUNE1, PSMD12, PTH, PTK7, PTPRZ1, RAB40AL, RAB5B, RAD1, RALGAPA2, RANBP17, RANGRF, RAPGEFL1, RASGEF1B, RASGRF2, RAVER2, RECK, RECQL4, RFX2, RHOBTB2, RPL9, RPS17, RPS8, RRH, RRN3, RS1, RYR1, SBK3, SCAND3, SCD5, SCN10A, SCN8A, SEC61G, SERINC2, SESN1, SFMBT2, SIGLEC12, SIGLEC7, SLC17A1, SLC1A1, SLC22A12, SLC22A3, SLC2A3, SLC36A2, SLC45A2, SLC6A5, SLF1, SLURP1, SMC4, SMG8, SMYD1, SORBS2, SORCS3, SOS1, SPACA3, SPAG5, SPANXN1, SPATA31C2, SPATA31H1, SPECC1L, SPEG, SRPK1, SST, SSX3, ST8SIA4, STAG1, STAU1, STEAP1B, STIL, STKLD1, STOX2, STS, SULT1B1, SYNE1, SYNGR3, TACC3, TAFA2, TBC1D21, TBKBP1, TBX5, TCEAL5, TCFL5, TDRD6, TEKT4, TENM2, TEX2, TGFBR1, TIMM22, TLNRD1, TMCO6, TMEM119, TMEM209, TMEM237, TMEM33, TMEM39B, TMEM51, TMEM63A, TMEM65, TMEM87B, TMTC3, TNFRSF9, TONSL, TOR3A, TP53, TRDMT1, TRIM58, TRMT11, TRPM1, TRRAP, TSGA10IP, TSPAN15, TTC17, TTC23, TUBGCP5, TULP2, TXNDC12, UBASH3A, UQCR10, USH1C, USP34, USP37, USP9X, UTP6, VAC14, VCAM1, VMP1, VPS13B, VPS13C, VPS35L, VPS4B, VPS51, VWC2, WDFY3, WDR5, WDR59, WDR97, WFDC2, WWP1, XIRP2, YBX2, ZBTB46, ZCCHC2, ZFX, ZIC4, ZKSCAN2, ZMAT4, ZNF132, ZNF317, ZNF442, ZNF451, ZNF469, ZNF532, ZNHIT1, ZPBP2, ZSCAN10

Column: mmc3.xlsx-BrM82-Hugo_Symbol
Genes (416): AADAC, ABCA13, ABCA2, ABCA6, ACAN, ACHE, ACOX1, ACP2, ACTN3, ACTN4, ADAMTS12, ADAMTSL2, ADGRL2, ADH7, ADRA1A, ADSL, AGO3, AHI1, AK9, AKAP13, ALDH1A1, ALDH9A1, ALLC, ANKRD17, ANKRD36C, ANO6, ANO8, ANXA3, AP1G2, ARFGEF1, ARHGAP20, ARHGAP27, ARHGAP29, ATAD2B, ATF6, ATP10A, ATP5PD, ATP6V0D1, ATP8A1, ATXN2L, ATXN7L1, BAHCC1, BCLAF1P2, BIRC6, BLNK, BMP8A, BMX, BOLL, BROX, BRWD1, C14orf93, C3orf22, CACNA1E, CACNG1, CACNG8, CAMK2B, CAMSAP2, CAMSAP3, CAPN10, CAPN13, CAPN5, CARNS1, CCDC22, CCDC57, CD19, CDH23, CDIPT, CDK19, CDK5RAP2, CDKL4, CELF6, CFAP46, CFH, CFTR, CGNL1, CHD1L, CHGB, CHL1, CHML, CHRD, CLEC3A, CLIC1, CLIP1, CLOCK, CNIH4, CNOT9, COL17A1, COL5A1, CP, CRAMP1, CRH, CRISP3, CRTC3, CSAD, CSF2RA, CSMD2, CSNK1D, CUEDC1, CYP2A13, CYTH1, DCC, DCDC2C, DCTD, DCTN2, DENND4B, DESI2, DHX9, DMAC2L, DMBT1, DNAH11, DNAH6, DNAI7, DNMT1, DNTT, DOCK2, DOCK3, DOCK9, DPP10, DPP7, DRC9, DSG3, DZANK1, E2F3, EFCAB13, EIF2S2, EIF3B, EIPR1, ELAPOR2, EMILIN2, EPB41L3, EPPIN, ERBB4, ERICH6, ERVMER34-1, ESCO1, ESPN, EXOSC3, EXT2, EZH1, FANCL, FAT1, FAT3, FBN2, FBXL8, FBXO41, FBXO48, FGF20, FLG, FMO1, FOSL2, FRAS1, FUBP1, G3BP1, GABRA1, GALR1, GAREM2, GCNT1, GLB1L, GLRA3, GMEB2, GNA15, GP2, GPATCH4, GPR21, GPR55, GPX7, GRIN3B, GSC2, GTPBP3, GTPBP6, H2AZ2, H3C2, HACE1, HAX1, HCN1, HDAC5, HEATR9, HECW1, HELQ, HFM1, HLA-DRB1, HORMAD1, HOXA9, HS6ST1, HSPA9, ICAM5, IDH1, IFNA13, IFT172, IL15RA, IL2, INO80, INPP5E, INSRR, INTS13, INVS, ITGA3, KCNMA1, KCP, KIF17, KIF25, KIF6, KIR2DL1, KIR3DL1, KL, KLHDC4, KRT15, KRT76, KRTAP9-2, LAMA5, LAMB1, LAMC2, LAMC3, LCN8, LENG8, LOXHD1, LRP1B, LRP2, LRP4, LRPAP1, LRRC53, LRRK1, LRRK2, LY9, LYSMD3, MAP1S, MAP3K10, MAP3K12, MCIDAS, MED21, METTL2A, MFAP3L, MFSD1, MIA3, MIER3, MIGA1, MIS18BP1, MKI67, MMACHC, MON2, MORN5, MRM1, MRPL45, MSI1, MT-ND1, MTNR1A, MTREX, MTX1, MUC16, MUC17, MUC3A, MUL1, MYOF, NAPSA, NBPF14, NBPF9, NCAPH, NDUFAF5, NFXL1, NHERF1, NOBOX, NOTCH3, NPAS3, NPC1L1, NPTX2, NR1I3, NRBF2, NRXN1, NTHL1, NTRK1, ODAD4, OLFML2B, OR2L3, OR2L8, OR2M7, OR4A16, OR5V1, OR9Q1, PACSIN1, PARD3B, PAX4, PAX6, PCBP2, PCDH11X, PCDHA13, PCDHGA2, PCM1, PDE4C, PDE9A, PDZD9, PITRM1, PKD1, PKD1L2, PLA2G5, PLA2R1, PLCZ1, PLEKHA7, PLEKHM1, PMM1, POF1B, POLQ, POTEG, POTEH, PPP1CA, PRDX6, PREP, PRKRIP1, PRRC2B, PRRC2C, PTPN13, PTPRT, PXN, RAP1GAP2, RASGEF1C, RBM4B, RERE, RGS8, RHAG, RHBDF2, RHOC, RHOXF2, RIMS1, RIPOR2, RPN1, RRM2, RSPH14, SBK1, SCYL2, SEC23A, SEMA5B, SEMG2, SERPINI1, SETD2, SFMBT2, SGCZ, SH3KBP1, SH3YL1, SI, SLBP, SLC12A5, SLC15A2, SLC25A10, SLC38A10, SLC43A1, SLC47A1, SLC60A1, SLCO3A1, SMU1, SNAP91, SNRPN, SNX29, SOS1, SPATA22, SRRM2, SRRM4, SSC5D, ST7L, STK38L, STXBP3, SULF2, SULT1A1, SULT2B1, SYNM, SYTL1, TAOK1, TCF7, TDRD1, TERT, TM9SF1, TMC5, TMEM108, TMEM209, TMEM70, TNNT1, TNS1, TP53, TRAP1, TRAPPC2L, TRIM39, TRIM44, TRIM56, TRMT5, TRPV4, TRRAP, TTN, TUBB3, UBE2D3, UBE3A, UPF2, USP17L7, USP20, USP50, VPS45, VPS4B, WDR62, WDR75, XAB2, XIRP2, ZBTB46, ZC3H7B, ZDHHC21, ZDHHC4, ZFHX4, ZFP28, ZGRF1, ZMPSTE24, ZNF197, ZNF468, ZNF569, ZNF578, ZNF707, ZNF750, ZNF804B, ZNF827, ZRANB2, ZSWIM5

Column: mmc3.xlsx-BrM92-Hugo_Symbol
Genes (216): A1CF, ABCF1, ACACB, ALDH16A1, ALKBH3, AMPD3, ANGPT1, ANK2, ANO5, APH1A, AR, ARHGAP28, ARHGEF9, ARL6IP4, ARNT2, ATAD3C, ATP2B2, AXL, B3GALNT2, BCLAF1P2, C11orf86, C1orf210, C1orf87, C3orf80, CACNA1E, CACNA1S, CAGE1, CALHM2, CASP4, CASZ1, CATSPERD, CAV2, CCDC146, CCDC62, CCDC78, CD163L1, CD28, CDHR1, CDR2L, CES3, CHD8, CHFR, CLASRP, CNIH2, CNTN2, COL19A1, COQ8A, CPLANE2, CPS1, CRYBG2, CTDSPL, DDX11, DHRS4, DLX6, DMRT3, DMXL2, DNAH5, DNAH6, DNAJC3, DST, DZIP1, EIF3L, ENDOU, EPHA10, EPSTI1, ERCC6, ERMARD, EXOC5, EXT2, EYA4, F11, FARSA, FFAR3, FLOT2, FMN1, FMNL3, FNDC3A, FOXL1, GAK, GATA3, GCNT1, GIMAP5, GNL2, GNL3L, GOLT1B, GOT2, GPR4, GPR42, HAS1, HDAC1, HES2, HIVEP2, HP1BP3, HSPG2, IFT122, IFT46, IGSF3, IL20RB, INSYN1, ITGA5, KCNT2, KCNU1, KEAP1, KIAA0513, KLHL32, KRT71, LGI2, LILRB1, LPCAT3, LRP1, LTBP3, MAFB, MAGEA11, MAGEE2, MAP7D2, MBD6, MCU, MGAM, MPDZ, MT-CO1, MT-ND4, MTMR3, MTPAP, MUC3A, MUC5AC, MXI1, MYLK3, MYMK, MYNN, MYO18B, MYO7A, MYRFL, NDUFV1, NFRKB, NIBAN2, NLGN4X, NOX3, NRXN3, NUP98, OR2T3, PABPC1, PCDH15, PCDHA7, PDPR, PEG10, PGAP1, PGS1, PID1, PJVK, PKHD1L1, PLCB3, PLXNB3, POLD1, POLR2A, POLR3G, PPP1R1A, PRIM2, PRKG2, PRRC2C, PSTK, PTGES2, PTPRC, R3HDM2, R3HDML, RALGAPB, RASA1, RGS11, RMDN1, RPS6KA1, RRAGD, RRBP1, RTEL1, SCARA5, SCN5A, SCP2D1, SGSH, SKIDA1, SLC4A9, SLC6A17, SMAD1, SOAT2, SPEG, SPG11, SPNS1, STK24, SYNE3, SYNE4, TBC1D24, TECTB, TENM1, TKT, TLN2, TM7SF3, TNNI2, TOM1L1, TP53, TPR, TSPAN19, TTN, TUBA1C, TXN2, UBE3B, ULK4, USP26, USP37, WFDC1, WTAP, XRCC5, YBEY, YLPM1, ZFR, ZNF28, ZNF366, ZNF451, ZNF776, ZNF891
